Paper: PMC10844292 (part 3 of 5)
Source: Rummagene, which extracts columns of genes from supplementary tables. Genes are given as human symbols even where the study used another organism, and not in the table's order.

Column: 41467_2024_45213_MOESM6_ESM.xlsx-CD4_G_RemV_vs_RemB-marker
Genes (116): CCL5 GZMK CXCR3 RUNX3 LAMP1 CD48 ELMO2 FYB1 IGBP1 STAT6 STAT3 FAS RIPOR2 CD74 APOBEC3C XBP1 CD4 GZMA GNAI2 ATF6B LGALS1 CNOT2 SELL TNFSF8 IKZF1 FYN CD69 CCND2 JUNB LEF1 BIRC3 FTH1 CTSW RORA CASP5 ICOS CD44 MYC MYO18A CD3D CD3G PTPRC EGR1 DPP4 IL2RB TRIB2 LAT ANXA5 PASK RGS1 ZAP70 DUSP2 APOBEC3G CD6 CD3E CD37 BIN2 LGALS3 TRAT1 IL32 BCL2 IFITM3 JUN LIPA MYD88 CD63 GAPDH FOSB LGALS9 PIK3IP1 TNFSF10 IL23R LAP3 ARL4C LCK BTG1 PRDM1 BCL11B CST7 CD7 GIMAP2 TCF7 DOCK8 TNF IL7R RPN2 ITGA4 CD52 CD28 S100A10 KLRB1 STAT4 ITGB2 DUSP1 BAX PDIA6 LTB PCNA SELPLG PDIA4 VSIR TNFRSF25 CTSD CD27 IL4R CCR7 CBLB CD2 VPS28 CXCR4 CD247 IFITM2 STAT5A NCOR2 GIMAP5 CD5

Column: 41467_2024_45213_MOESM6_ESM.xlsx-CD4_H_FlareB_vs_RemB-marker
Genes (110): CASP5 MYO18A TNFSF8 JUN TNFSF10 RUNX3 DUSP1 LAMP1 IL32 KLRB1 ICOS BCL2 BIRC3 PASK IFITM3 CNOT2 IKZF1 IFITM2 CD48 DOCK8 FOSB ANXA5 CD4 TCF7 ADA CD5 S100A10 CD69 PCNA STAT5A GNAI2 CTLA4 CD3D LEF1 SELPLG TNFRSF25 IL2RB CD27 JUNB CD44 CTSD ITGB2 EGR1 ITGA4 LGALS1 LCK LGALS9 PDIA6 COPG1 PRDM1 TXK VPS28 CD74 RIPOR2 APOBEC3C LAT RPN2 CCR7 CXCR4 GIMAP5 ZAP70 SELL CCND2 BCL11B ATF6B BIN2 IL23R CD3G MYD88 BAX VSIR CD247 LTB ELMO2 BTG1 CD28 STAT3 TRAT1 CD37 FYB1 CD3E CD63 RORA ARL4C TRIB2 PTPRC CD7 LIPA IGBP1 RGS1 STAT6 IL7R IL4R CD6 XBP1 PDIA4 FAS CD52 GAPDH FTH1 DUSP2 GIMAP2 TIGIT DPP4 CD2 PIK3IP1 CXCR5 MYC NCOR2 FYN

Column: 41467_2024_45213_MOESM6_ESM.xlsx-CD4_H_FlareV_vs_FlareB-marker
Genes (112): MYC CD63 IKZF1 VPS28 CD247 KLRB1 ARL4C RORA RGS1 IL23R CD44 CD69 TXK LGALS1 GIMAP5 ZAP70 VSIR STAT6 CTSD CD74 CD3D IGBP1 BCL11B FTH1 LAMP1 IL4R TRAT1 IFITM2 STAT3 PDIA6 XBP1 CD7 FYB1 ITGA4 APOBEC3C DPP4 JUNB CD2 BIRC3 CD28 CD3G S100A10 RIPOR2 CD52 MYD88 FOXP1 IL32 PRDM1 JUN DUSP2 TIGIT SELPLG LGALS9 LAT ITGB2 PTPRC CD37 LTB RUNX3 GIMAP2 BAX CCND2 LEF1 CD4 DUSP1 CD27 COPG1 TNFSF8 LCK BIN2 STAT5A IFITM3 CD5 IL2RB DOCK8 ATF6B PDIA4 LAP3 TNFSF10 ICOS CTLA4 MYO18A GAPDH CXCR5 ADA CD6 TRIB2 BCL2 ELMO2 FOSB CD48 PIK3IP1 GNAI2 RPN2 IL7R CASP5 NCOR2 FAS CXCR4 CCR7 SELL FYN CNOT2 TNFRSF25 TCF7 BTG1 CD3E EGR1 PASK ANXA5 PCNA LIPA

Column: 41467_2024_45213_MOESM6_ESM.xlsx-CD4_H_FlareV_vs_RemV-marker
Genes (110): CD48 CD52 RPN2 PDIA4 CTSD FAS TIGIT TNFSF8 FOXP1 RORA CD27 LEF1 CXCR4 TRIB2 CD3E NCOR2 VSIR CD3G PCNA GNAI2 DPP4 TXK ITGB2 JUN XBP1 GAPDH IL2RB STAT6 ARL4C LGALS1 CD2 VPS28 BTG1 DUSP2 IL4R IFITM2 ATF6B PASK IFITM3 BAX CXCR5 MYC RIPOR2 CCND2 CD6 FYB1 BIN2 LAP3 IL23R CD7 FTH1 PDIA6 CD69 CD37 RGS1 TNFRSF25 S100A10 CD44 DUSP1 CD74 BCL2 CTLA4 LCK CD247 SELL STAT3 CD63 PIK3IP1 TRAT1 CD28 LGALS9 GIMAP2 GIMAP5 ITGA4 FOSB JUNB CD3D EGR1 ELMO2 LAMP1 KLRB1 ADA TCF7 LIPA CCR7 ANXA5 PRDM1 RUNX3 CD4 BIRC3 SELPLG IKZF1 CD5 FYN BCL11B IL7R IGBP1 MYD88 IL32 PTPRC LAT ICOS APOBEC3C CNOT2 LTB DOCK8 CASP5 ZAP70 MYO18A STAT5A

Column: 41467_2024_45213_MOESM6_ESM.xlsx-CD4_H_RemV_vs_RemB-marker
Genes (104): RPN2 CD44 LTB SELPLG STAT3 ITGA4 IL23R CASP5 TRIB2 LCK BCL2 VSIR BAX MYO18A CTLA4 PTPRC ANXA5 CCND2 FTH1 JUN TNFRSF25 DUSP2 XBP1 CD69 MYC ARL4C PDIA4 CD37 PASK ATF6B FYN ITGB2 CD2 LGALS1 IL32 IGBP1 GIMAP5 CD27 TXK IL2RB IFITM2 CD3G LAMP1 FAS RIPOR2 GNAI2 BTG1 IL7R PCNA ZAP70 GAPDH CTSD CXCR4 CD5 TRAT1 TNFSF8 PDIA6 CD48 CD247 GIMAP2 KLRB1 PIK3IP1 S100A10 CD3E NCOR2 RUNX3 LEF1 APOBEC3C CD7 CCR7 LIPA MYD88 IKZF1 BIN2 STAT6 CD3D CD74 FOSB ICOS EGR1 LAT DUSP1 JUNB SELL ADA FYB1 CD52 STAT5A CD6 BCL11B CD28 LGALS9 RORA CD63 RGS1 DOCK8 CXCR5 VPS28 BIRC3 TCF7 CD4 IFITM3 ELMO2 IL4R

Column: 41467_2024_45213_MOESM6_ESM.xlsx-CD4_I_FlareB_vs_RemB-marker; 41467_2024_45213_MOESM10_ESM.xlsx-Figure_4D-marker
Genes (121): PCNA CYB5B XBP1 FYB1 CXCR3 IL7R CD247 TIGIT IGBP1 LGALS3 CBLB CD4 CD3G LCK DOCK8 LEF1 ELMO2 LIPA CCR7 S100A10 IL4R APOBEC3C ITGAE CD6 STAT6 LGALS1 APOBEC3G CASP5 RIPOR2 ARL4C FAS RGS1 LAMP1 LAP3 PASK CD79B IL2RA LAT IL12RB1 VSIR TCF7 BCL2 ZAP70 IL23R KLRB1 CD52 CD74 GIMAP2 FOXP3 LGALS9 CD37 CD2 CCND2 FOXO1 FYN PIK3IP1 PRF1 IFITM3 JUN GAPDH ITGB2 CD27 LTB STAT3 IKZF2 CD48 CD63 DUSP1 IL32 BAX FOSB PTPRC F5 TRAT1 SELL GNAI2 BIN2 CTLA4 TSPAN32 MYC SELPLG RPN2 DUSP2 MYO18A ATF6B TRIB2 BTG1 NCOR2 MYD88 PDIA6 CD5 CD3D BCL11B CTSD JUNB ANXA5 IFITM2 NINJ2 RUNX3 IL2RB GIMAP5 CD69 VPS28 CD44 ITGA4 STAT5A IKZF1 DUSP4 TNFRSF25 CXCR4 CD28 CD7 EGR1 BIRC3 PRDM1 RORA TNFSF10 CD3E CST7 ICOS ADA

Column: 41467_2024_45213_MOESM6_ESM.xlsx-CD4_I_FlareV_vs_FlareB-marker
Genes (123): CBLB GIMAP2 CD63 BCL2 NINJ2 CD5 LGALS9 IL12RB1 IKZF1 CST7 CTSD IKZF2 STAT3 SELL CD69 LGALS3 LEF1 CCR7 XBP1 PRF1 DUSP1 VPS28 IFITM3 CYB5B STAT6 CD7 KLRB1 PTPRC ELMO2 LCK BTG1 BAX LAMP1 MYC NCOR2 RIPOR2 ADA ZAP70 CD4 TSPAN32 GNAI2 FOSB LAP3 SELPLG APOBEC3G CD2 LAT S100A10 PCNA LIPA JUN STAT5A GAPDH CD3G CD247 LTB TNFSF10 TNFRSF25 PRDM1 GIMAP5 APOBEC3C MYD88 BIN2 CTLA4 FAS CXCR3 FYN CD52 CD74 CXCR4 CD3E RPN2 CD28 FOXO1 IL7R CD3D FYB1 ATF6B ITGB2 F5 BIRC3 DUSP2 CNOT2 BCL11B TRIB2 CD6 IFITM2 PDIA6 JUNB IL4R IL32 TCF7 ICOS PASK TRAT1 RGS1 GZMA CD27 RORA IL2RB ITGA4 DUSP4 RUNX3 CCND2 CASP5 ANXA5 MYO18A PDIA4 FOXP3 CD79B DOCK8 IL2RA EGR1 IL23R LGALS1 VSIR ARL4C TIGIT IGBP1 CD48 PIK3IP1 CD44 CD37

Column: 41467_2024_45213_MOESM6_ESM.xlsx-CD4_I_FlareV_vs_RemV-marker; 41467_2024_45213_MOESM10_ESM.xlsx-Figure_4H-marker
Genes (123): XBP1 IKZF2 GIMAP5 ATF6B CXCR4 CYB5B BIN2 TIGIT DUSP1 VPS28 PCNA CCND2 TNFRSF25 ANXA5 STAT3 PDIA6 DOCK8 EGR1 IL2RA CD3G PRF1 CD4 FYN BIRC3 JUN MYO18A ADA BAX BCL11B CST7 F5 S100A10 STAT5A GAPDH ITGB2 LIPA APOBEC3C TCF7 LTB RPN2 ELMO2 TSPAN32 RORA TRAT1 CD5 APOBEC3G SELL DUSP4 BTG1 LAP3 IL23R PASK FAS LGALS1 JUNB CBLB CD3D FOXP3 FYB1 CXCR3 GIMAP2 CD37 CD44 IL2RB RIPOR2 MYC DUSP2 CD28 ZAP70 CTLA4 IL4R PIK3IP1 PDIA4 IGBP1 CD48 GZMA KLRB1 ITGA4 ICOS TRIB2 CD6 LGALS3 STAT6 PRDM1 LAMP1 IL7R CD247 MYD88 NINJ2 CD79B LAT LEF1 VSIR FOSB ITGAE LGALS9 IFITM3 CCR7 CASP5 LCK PTPRC CD3E CD52 CD7 ARL4C CTSD TNFSF10 CD69 SELPLG CD74 IL12RB1 RGS1 CD27 IKZF1 CD63 FOXO1 GNAI2 CD2 NCOR2 RUNX3 CNOT2 IFITM2 IL32

Column: 41467_2024_45213_MOESM6_ESM.xlsx-CD4_I_RemV_vs_RemB-marker
Genes (116): DOCK8 MYC PRF1 CTLA4 SELL FOXP3 SELPLG DUSP2 BIN2 CBLB CD63 RGS1 CD44 BTG1 IFITM3 NCOR2 CD247 STAT3 CCND2 LCK BIRC3 ZAP70 TSPAN32 PTPRC CD48 GNAI2 PIK3IP1 FAS PCNA DUSP1 JUNB LIPA CD52 APOBEC3G CD79B BAX STAT6 PRDM1 LGALS3 MYO18A IGBP1 CD6 CD3D LGALS1 S100A10 VSIR CST7 LEF1 APOBEC3C LAT ICOS CD28 ITGAE CD37 PASK IKZF2 LAMP1 ANXA5 IL2RB IL2RA CD74 FYB1 JUN IL4R ARL4C TCF7 CD27 IFITM2 IKZF1 ATF6B CASP5 F5 CD3G CD7 TIGIT LTB CD5 FOSB TRAT1 CD69 CXCR4 BCL11B NINJ2 ADA CXCR3 IL23R RIPOR2 TNFSF10 CD4 ITGB2 DUSP4 LGALS9 KLRB1 GIMAP2 GAPDH XBP1 STAT5A TNFRSF25 GIMAP5 ITGA4 CYB5B VPS28 EGR1 IL32 CD2 RPN2 CCR7 IL7R CTSD FYN RUNX3 TRIB2 PDIA6 CD3E MYD88 LAP3

Column: 41467_2024_45213_MOESM6_ESM.xlsx-CD4_J_FlareB_vs_RemB-marker
Genes (111): GAPDH TRAT1 LAT S100A10 CASP5 CD247 RGS1 CCR7 TCF7 CD2 PDIA4 CD52 CD37 JUN CNOT2 IL7R IFITM2 CD3D LGALS1 TXK ITGA4 CD6 STAT4 APOBEC3C LTB DUSP1 TIGIT CCL5 TNFSF8 BIN2 CD27 PIK3IP1 RIPOR2 MYC CD74 LCK LGALS9 GZMK CCND2 GIMAP5 MYO18A PTPRC IL4R FAS TNF BIRC3 NCOR2 CD3E BCL11B ZAP70 TNFRSF25 ADA TRIB2 ANXA5 SELPLG PRDM1 IL2RB CD63 GZMA CTSW ITGB2 CD28 BCL2 MYD88 CD3G CXCR4 SELL LIPA KLRB1 CTSD BTG1 CD7 CST7 RUNX3 ICOS DUSP2 RPN2 PDIA6 ARL4C FYN CXCR5 GNAI2 VPS28 CD69 CD44 FOSB GIMAP2 STAT6 IL23R EGR1 IKZF1 CD4 IFITM3 BAX IGBP1 DOCK8 CXCR3 JUNB LEF1 CD48 IL32 VSIR LAMP1 STAT5A STAT3 FYB1 XBP1 ATF6B APOBEC3G CD5 PASK

Column: 41467_2024_45213_MOESM6_ESM.xlsx-CD4_J_FlareV_vs_FlareB-marker
Genes (118): STAT3 CBLB GIMAP5 CD2 IFITM3 LEF1 FYB1 KLRB1 STAT5A TNFSF10 MYO18A TNFSF8 GZMA BTG1 BIN2 CXCR5 PDIA6 BIRC3 LCK TIGIT JUN GNAI2 ZAP70 CD74 CD247 LAT CCND2 ICOS ARL4C ITGA4 SELL ADA TNF CNOT2 CD3D TXK CD63 S100A10 BCL2 CASP5 TNFRSF25 CXCR4 CTSD CD27 CD69 CD3G BCL11B IL4R FOSB XBP1 PTPRC APOBEC3G CD28 FAS APOBEC3C LIPA LGALS1 LAMP1 BAX CD52 IL2RB LAP3 CTLA4 CD48 GZMK LGALS9 RGS1 CHI3L2 IFITM2 PASK CTSW CD44 TRIB2 VSIR IGBP1 CD3E MYC CD6 ELMO2 ANXA5 MYD88 CCL5 SELPLG IL23R NCOR2 CD5 PDIA4 GAPDH DUSP2 EGR1 CST7 STAT6 PRDM1 JUNB CD7 CXCR3 IKZF1 VPS28 RUNX3 ITGB2 ATF6B CD4 DOCK8 RPN2 RIPOR2 TCF7 TRAT1 DUSP1 CD37 PIK3IP1 FYN GIMAP2 STAT4 IL32 LTB PCNA IL7R CCR7

Column: 41467_2024_45213_MOESM6_ESM.xlsx-CD4_J_FlareV_vs_RemV-marker
Genes (118): MYC FYB1 PCNA IL23R NCOR2 XBP1 CNOT2 CBLB BTG1 JUNB ANXA5 S100A10 GIMAP5 CCL5 ITGB2 TIGIT ARL4C LCK IL32 TNFRSF25 IL2RB CD247 STAT5A MYO18A CD3E GNAI2 CHI3L2 ELMO2 TNFSF10 TRAT1 APOBEC3C GZMA ITGAE CD63 LGALS9 CST7 CD28 DUSP2 CD37 CD7 BIN2 CD2 CD52 CASP5 FOSB LAMP1 LTB STAT4 SELL STAT3 VPS28 PDIA4 CTSD BAX VSIR CD44 LAP3 LEF1 CXCR5 RGS1 RUNX3 BCL11B IL7R TNFSF8 ADA CD3G CD74 CD5 LIPA ITGA4 FYN IGBP1 LAT DUSP1 BIRC3 DOCK8 TRIB2 ICOS CD69 CXCR3 CCND2 EGR1 CD6 PRDM1 APOBEC3G CCR7 PIK3IP1 IFITM3 CD4 BCL2 PTPRC JUN LGALS1 ATF6B GAPDH CXCR4 IL4R PASK GZMK GIMAP2 RIPOR2 TXK STAT6 SELPLG CD48 TCF7 FAS CD27 PDIA6 KLRB1 RPN2 IKZF1 CD3D MYD88 ZAP70 CTLA4 IFITM2 TNF

Column: 41467_2024_45213_MOESM6_ESM.xlsx-CD4_J_RemV_vs_RemB-marker
Genes (112): FAS RGS1 TIGIT PDIA6 DOCK8 CD37 ITGB2 FOSB CTLA4 LEF1 GZMK PIK3IP1 SELPLG BIRC3 CTSD LAT LAMP1 BCL11B TRIB2 JUNB PRDM1 CD48 FYB1 CASP5 PCNA ITGA4 LIPA STAT5A GIMAP5 CD27 CD74 IL4R TNFRSF25 CXCR5 CD3G CD2 CD3E BIN2 ANXA5 FYN RPN2 PTPRC TNF IL7R LTB ICOS CD3D BAX IGBP1 CCR7 RIPOR2 CD52 CD247 CST7 APOBEC3G IKZF1 DUSP1 TNFSF10 CD5 STAT4 XBP1 GAPDH CD69 LCK TNFSF8 ZAP70 ARL4C CCND2 CD7 CCL5 CD28 LGALS1 CD4 IFITM3 LGALS9 ATF6B EGR1 IL2RB DUSP2 CNOT2 S100A10 KLRB1 STAT3 MYC VSIR TRAT1 CTSW IL32 CXCR3 PASK CD6 IFITM2 STAT6 CD63 MYD88 GNAI2 RUNX3 TXK BCL2 JUN GIMAP2 CD44 APOBEC3C SELL IL23R BTG1 ITGAE NCOR2 TCF7 VPS28 MYO18A CXCR4

Column: 41467_2024_45213_MOESM6_ESM.xlsx-CD4_K_FlareB_vs_RemB-marker; 41467_2024_45213_MOESM10_ESM.xlsx-Figure_4F-marker
Genes (142): STAT6 PRDM1 DOCK8 CNOT2 IL32 TCF7 LAT CD44 IFITM2 FYB1 CCL4 JUN IGBP1 APOBEC3C PIK3IP1 CXCR3 TNFSF10 CCR7 LGALS3 DUSP1 CCND2 CD70 LEF1 GZMA FYN CD2 NCOR2 LAG3 KLRG1 BIRC3 NINJ2 IFNGR1 RIPOR2 CTSD XBP1 LAMP1 TNFRSF25 CD79B ANXA5 IL4R TBX21 BCL11B CXCR6 IFITM3 PRF1 PDIA6 GAPDH CHI3L2 FOXO1 CASP5 CD7 F5 EGR1 CD5 TRIB2 CCR5 CYB5B TNFSF8 RUNX3 DUSP4 CD37 CD74 GNLY STAT1 LIPA SELPLG FAS PTPRC BTG1 IL2RB GNAI2 CD27 STAT3 RGS1 MYC IL12RB1 APOBEC3G RPN2 ITGAE LGALS9 NKG7 VSIR CBLB CD52 CD4 VPS28 LGALS1 CD247 KLRB1 STAT5A ADA PDIA4 STAT4 LAP3 LCK CD3G GZMK TRAT1 IKZF1 MYD88 ATF6B BAX CCL5 CCR2 FOSB ELMO2 CD69 S100A10 CTSW CST7 CD63 MYO18A DPP4 DUSP2 TNF CD3D GZMH CD6 ZAP70 IL23R PCNA PASK CD3E CD48 JUNB GIMAP5 IL7R CTLA4 IFNG GIMAP2 CXCR4 PCLAF CD300A SELL COPG1 BIN2 ICOS ITGB2 LTB ITGA4 ARL4C CD28

Column: 41467_2024_45213_MOESM6_ESM.xlsx-CD4_K_FlareV_vs_FlareB-marker
Genes (135): CCL5 DUSP2 JUNB CD7 CXCR4 ARL4C CCR5 JUN IFITM2 CNOT2 ITGA4 LAMP1 CD4 ITGAE CD3D S100A10 CD3G LAP3 CD52 FOXO1 GZMH IL12RB1 RIPOR2 DUSP1 APOBEC3C IKZF1 CD63 ELMO2 ADA TNFSF10 COPG1 STAT4 SELL FYN LAG3 CD5 STAT6 CTLA4 PRDM1 TNFRSF25 CST7 LEF1 CCR2 MYO18A CHI3L2 VPS28 ZAP70 STAT3 NCOR2 CTSD TNFSF8 CD44 CD3E RGS1 CD69 BTG1 CXCR6 APOBEC3G PASK PRF1 GZMK PDIA4 SELPLG PIK3IP1 IL2RB STAT5A CD27 ITGB2 TBX21 KLRG1 GAPDH F5 NINJ2 LTB CD28 CD48 MYC CXCR3 IGBP1 GNAI2 GIMAP5 VSIR CD6 CCL4 DOCK8 PTPRC TRIB2 CTSW TCF7 IL4R MYD88 CD70 IFITM3 CD247 ANXA5 IFNG FYB1 LGALS9 CCND2 LCK TRAT1 LAT BCL11B CD79B ATF6B TIGIT LIPA KLRB1 PCNA IL7R GZMA RPN2 CD2 NKG7 LGALS1 BAX CBLB XBP1 CD300A CD37 CCR7 IL23R PDIA6 FAS ICOS GIMAP2 CYB5B FOSB CASP5 IL32 LGALS3 BIN2 CD74 DUSP4 RUNX3

Column: 41467_2024_45213_MOESM6_ESM.xlsx-CD4_K_FlareV_vs_RemV-marker; 41467_2024_45213_MOESM10_ESM.xlsx-Figure_4J-marker
Genes (133): FYN RUNX3 GIMAP5 CD7 IL32 ELMO2 RGS1 CD27 CXCR3 NCOR2 KLRG1 APOBEC3G XBP1 LCK CBLB STAT4 MYO18A CD28 CD300A ARL4C CXCR6 DUSP2 CD5 TRIB2 APOBEC3C TCF7 CD3D IGBP1 LAMP1 CYB5B PDIA4 IL4R CD3G SELPLG BCL11B FOXO1 LEF1 ICOS TRAT1 IKZF1 STAT5A DUSP4 CCR2 BAX PDIA6 VPS28 CD37 GIMAP2 GZMA ATF6B PASK CTLA4 CD2 IFITM2 CD69 IL12RB1 GNAI2 CASP5 RIPOR2 RPN2 LAP3 TNFRSF25 LGALS3 CCR7 IL23R ANXA5 ADA JUNB FYB1 ITGAE IFITM3 CD44 FAS GZMK IFNG LAG3 LIPA FOXP1 CD52 CD3E STAT6 DUSP1 CST7 CD79B ITGA4 GZMH PCNA CD247 CTSW PTPRC CCR5 CCL5 BTG1 FOSB LGALS1 BIN2 LTB CCL4 KLRB1 CD4 CD48 SELL CD70 PIK3IP1 CCND2 IL7R CD63 CD6 NKG7 LGALS9 ZAP70 S100A10 LAT MYC STAT3 GAPDH CXCR4 TBX21 TNFSF10 NINJ2 JUN DOCK8 CD74 PRDM1 IL2RB TIGIT CHI3L2 VSIR PRF1 ITGB2 EGR1 CTSD MYD88

Column: 41467_2024_45213_MOESM6_ESM.xlsx-CD4_K_RemV_vs_RemB-marker
Genes (137): LAP3 IL4R CD27 GIMAP2 CD4 STAT4 IKZF1 FOSB STAT5A ITGAE CCR2 LEF1 STAT1 CD48 LAMP1 IFITM2 EGR1 JUNB IFITM3 BTG1 CD3G FYB1 PRDM1 ADA ANXA5 CD44 LAT GZMH IFNG CD63 APOBEC3C DOCK8 ICOS SELPLG JUN RGS1 PDIA4 GZMA NCOR2 DUSP4 ATF6B TNFSF8 VSIR CD300A CD52 S100A10 CXCR3 LGALS1 LAG3 PCLAF IL2RB NKG7 ZAP70 KLRB1 ARL4C CCND2 CCR7 GNAI2 DUSP2 PDIA6 CCR5 GIMAP5 CXCR6 LTB TBX21 CD5 LIPA IL7R CTSW RPN2 IGBP1 CCL5 PASK CD7 IL12RB1 CST7 TNFRSF25 BCL11B SELL CD2 KLRG1 CASP5 GZMK CTSD LGALS9 CNOT2 MYC MYO18A CD3D CD3E DPP4 CYB5B IL23R RUNX3 CD74 CTLA4 FAS CD79B FOXP1 STAT6 PCNA LGALS3 CBLB CD247 MYD88 IL32 ITGA4 XBP1 TNF RIPOR2 CD28 GNLY DUSP1 ITGB2 IFNGR1 FYN TRIB2 BIN2 CD6 APOBEC3G LCK TNFSF10 PRF1 ELMO2 CD69 BIRC3 CXCR4 NINJ2 VPS28 CD37 TRAT1 GAPDH BAX PIK3IP1 TCF7 STAT3 PTPRC

Column: 41467_2024_45213_MOESM6_ESM.xlsx-CD4_L_FlareB_vs_RemB-marker
Genes (175): DPP4 CYB5B CD4 EEIG2 ICOS BYSL FYB1 GNAI2 LAMP1 IKZF1 GAPDH COPG1 LGALS9 APOBEC3C SELPLG NCOR2 TNFRSF25 TIGIT CD5 XBP1 NKG7 CX3CR1 TCF7 CD74 CD37 IL12RB2 CNOT2 CXCL5 ITGA4 ADA STAT5A FOXO1 MYD88 HAVCR2 ARL4C TNF LGALS1 STAT4 CASP5 S100A10 PIK3IP1 GZMH TRIB2 IL7R IL4R F5 BTLA FOXP3 TSPAN32 IFNG LIPA CXCR3 TBX21 CCR2 PCNA LAP3 IL18R1 IFITM2 UBE2C PDIA4 ENTPD1 CD44 BTG1 ITGAE PASK ANXA5 KLRG1 CXCR4 IRF4 TOP2A RIPOR2 STAT1 AURKB CTLA4 LEF1 CD2 PDIA6 GIMAP2 BCL11B LAT CD70 FOXP1 CD7 CD3D CCL5 TRAT1 GNLY RPN2 RUNX3 CHI3L2 IKZF2 STAT6 KLRB1 CD63 CTSD BIN2 TMEM97 MCM2 LTB IL32 YBX3 TNFSF10 MYC ITGB2 HMMR LCK CD28 CST7 ZAP70 RGS1 LAG3 IFNGR1 CD38 VSIR BIRC3 MCM4 BAX FAS CCR7 IFITM3 RORA CD27 CD79A CD3G PRF1 CD6 TXK IL15RA CD48 PTTG2 POU2AF1 GZMA TYMS CD300A SELL MYO18A IL23R RORC CD247 PTPRC NINJ2 JUN CD69 GIMAP5 CD52 CCR5 GZMK IL2RA CBLB LGALS3 CD79B FTH1 DOCK8 CD3E FOSB DUSP2 ATF6B CCND2 PMCH JUNB PCLAF NAMPT APOBEC3G IL2RB PRDM1 MKI67 ELMO2 STAT3 IGBP1 IL12RB1 DUSP1 FYN KDELR1 VPS28 DUSP4

Column: 41467_2024_45213_MOESM6_ESM.xlsx-CD4_L_FlareV_vs_FlareB-marker
Genes (173): MYC STAT3 IL12RB1 TIGIT CD3D NINJ2 PRF1 GNLY XBP1 CD27 RIPOR2 NCOR2 RORA MYD88 IFNGR1 ELMO2 CHI3L2 CCR7 CCR2 APOBEC3G CD3G JUN FYN PIK3IP1 IL23R ADA IFITM3 FOXO1 CCR5 AIM2 PCNA ENTPD1 FYB1 GZMA CXCR3 LIPA CTSW MCM2 CD5 CTSD BCL11B NAMPT LAT DPP4 STAT6 IFITM2 YBX3 PDIA4 PTPRC FAS CYB5B MYO18A ITGAE TRIB2 GIMAP2 ITGA4 CNOT2 CX3CR1 IL7R STAT1 GNAI2 BYSL CD3E GAPDH APOBEC3C CD70 FOXP1 RPN2 RUNX3 CD52 MKI67 TSPAN32 BIN2 LAP3 LGALS1 TNFSF10 ANXA5 CD37 KLRB1 LGALS3 CD247 CD44 ARL4C CD63 EEIG2 SELL KDELR1 CD38 CTLA4 ATF6B TCF7 CD69 BIRC3 LTB CCND2 IRF4 JUNB SELPLG CD2 TNF CD48 VPS28 LAG3 CD79A IL2RA VSIR IL2RB POU2AF1 HAVCR2 CCL5 BAX COPG1 FTH1 PRDM1 CBLB TYMS GIMAP5 GZMK CD79B PTTG2 FOXP3 AURKB PASK BTG1 TNFRSF25 CXCL5 LCK CASP5 FOSB TRAT1 PCLAF CD4 TOP2A TMEM97 LEF1 KLRG1 MCM4 IL32 CST7 HMMR ICOS CD74 TBX21 DUSP2 F5 RGS1 IL15RA DUSP1 S100A10 LAMP1 GZMH IGBP1 PDIA6 UBE2C STAT4 DOCK8 CD6 IKZF2 NKG7 CD300A STAT5A DUSP4 ITGB2 IL4R LGALS9 CD7 CXCR4 IFNG IL18R1 PMCH IKZF1 ZAP70 CD28

Column: 41467_2024_45213_MOESM6_ESM.xlsx-CD4_L_FlareV_vs_RemV-marker
Genes (173): BIRC3 IL18R1 MKI67 STAT6 GZMK GIMAP2 PDIA6 ATF6B IGBP1 IRF4 CST7 IL2RA ENTPD1 PRF1 CYB5B MYD88 CD247 TYMS ITGA4 TBX21 CD79B VPS28 NCOR2 LGALS1 RGS1 BYSL CD27 SELL FOSB TOP2A CD300A PIK3IP1 IFITM2 PTPRC LAP3 GZMH RUNX3 BAX LAMP1 IFITM3 KDELR1 RIPOR2 CD5 MYO18A CD44 CD3G ZAP70 CTSD TXK ITGAE CD38 CTSW CCL5 BCL11B TNFSF10 AIM2 GIMAP5 FTH1 TNFRSF25 LTB CXCR4 EGR1 CTLA4 CD2 BIN2 IL7R CD69 MCM2 XBP1 CD48 CCND2 KLRG1 CD28 TCF7 CNOT2 CD74 TSPAN32 STAT3 DOCK8 TRAT1 UBE2C FOXO1 SELPLG RORA PRDM1 S100A10 TMEM97 CASP5 LAG3 NAMPT TIGIT JUNB PDIA4 APOBEC3G IL15RA IL12RB1 LAT GNLY GZMA MCM4 CD6 IFNG TNFSF8 GAPDH MYC IL23R DPP4 ICOS DUSP4 GNAI2 LIPA ARL4C ADA POU2AF1 RPN2 PASK NINJ2 COPG1 CD70 FOXP3 FYN LEF1 CCR7 PCNA CD3E FAS CD37 TNF CD7 YBX3 IFNGR1 LGALS9 LCK PTTG2 CBLB CCR2 CCR5 VSIR IL4R NKG7 ANXA5 ELMO2 CD79A CD52 HMMR CD3D JUN APOBEC3C BTG1 DUSP2 LGALS3 CXCL5 FYB1 F5 IL32 CX3CR1 CD4 STAT5A ITGB2 CD63 EEIG2 STAT4 CXCR3 AURKB PCLAF DUSP1 IL2RB FOXP1 CHI3L2 TRIB2 STAT1 KLRB1 IKZF1

Column: 41467_2024_45213_MOESM6_ESM.xlsx-CD4_L_RemV_vs_RemB-marker
Genes (176): CD52 ZAP70 TXK CD74 CD28 RORC LAG3 LGALS3 TNFRSF25 YBX3 GIMAP5 DUSP4 SELL CX3CR1 NINJ2 LEF1 CD63 MCM4 FYN FTH1 CD247 TNFSF8 PCLAF CD2 LGALS1 BAX ATF6B SELPLG IFITM3 F5 FYB1 MYO18A LCK CD79B CASP5 HMMR JUN APOBEC3C TYMS TRAT1 DPP4 TOP2A FOXO1 ITGA4 CD300A FOXP1 CTSD PRDM1 FOSB APOBEC3G ARL4C MCM2 CCR5 PDIA6 BCL11B BTLA DUSP1 ANXA5 CD5 RPN2 CXCL5 NKG7 ELMO2 TRIB2 STAT5A CD4 PIK3IP1 GNAI2 CD3G ITGB2 AURKB CD38 PDIA4 IL4R GZMH CHI3L2 GAPDH CNOT2 KLRB1 XBP1 RIPOR2 POU2AF1 CD44 CCR2 TBX21 DUSP2 TSPAN32 CD37 LGALS9 ICOS IL7R TCF7 CD70 LAMP1 LAT RUNX3 CST7 CTLA4 STAT4 IFNGR1 IL18R1 CXCR3 IFITM2 VPS28 JUNB AIM2 MKI67 GNLY MYC IL32 CD69 HAVCR2 STAT3 GIMAP2 CD48 ADA GZMA CCR7 PASK IL23R TNF IFNG LAP3 PCNA BIN2 STAT1 BIRC3 LTB EGR1 DOCK8 BYSL CXCR4 CD3D FOXP3 PTTG2 IRF4 ENTPD1 CD6 S100A10 FAS RGS1 KDELR1 CYB5B IL12RB1 MYD88 ITGAE RORA CBLB NCOR2 CD79A COPG1 TIGIT BTG1 IL2RB PRF1 GZMK KLRG1 PTPRC VSIR CD27 UBE2C IL15RA CD3E EEIG2 TNFSF10 STAT6 NAMPT TMEM97 LIPA CCL5 CD7 IKZF1 IL2RA IL12RB2 IGBP1 CCND2

Column: 41467_2024_45213_MOESM6_ESM.xlsx-CD4_M_FlareB_vs_RemB-marker; 41467_2024_45213_MOESM10_ESM.xlsx-Figure_4E-marker
Genes (67): FYN RGS1 CD52 IFITM2 ITGB2 SELPLG CCL3 CD3D LGALS1 CD3E LAMP1 CD5 CCL5 FCER1G CD14 CD74 DUSP1 CD4 IL1B GAPDH DUSP2 CASP5 CD37 PIK3IP1 RPN2 JUN BTG1 YBX3 ANXA5 ARL4C CD2 CD44 FCN1 IL23R LCK FYB1 CXCL8 CXCR4 JUNB CD6 LEF1 TCF7 PASK CD69 FOSB S100A9 VSIR NCOR2 EGR1 IL32 ZAP70 S100A10 RUNX3 IL7R CD48 ITGA4 PTPRC LAT RIPOR2 TGFBI BIN2 CD63 SELL LTB S100A12 CTSD GNAI2

Column: 41467_2024_45213_MOESM6_ESM.xlsx-CD4_M_FlareV_vs_FlareB-marker
Genes (56): IL23R YBX3 SELPLG LGALS9 ITGB2 S100A10 CD4 FYB1 CTSD FCER1G CCL3 EGR1 IFITM2 CD6 PTPRC VSIR CXCL8 CD14 LEF1 IL1B CCL5 DUSP1 ANXA5 CD63 BTG1 JUNB ZAP70 IL7R FCN1 CD74 NAMPT CD37 S100A12 CXCR4 RGS1 FOSB LYN IL32 SELL CD48 CD3E PIK3IP1 DUSP2 CD44 CD69 CD52 BIN2 CD2 FYN S100A9 CD3D GAPDH LAMP1 TGFBI LGALS1 GNAI2

Column: 41467_2024_45213_MOESM6_ESM.xlsx-CD4_M_FlareV_vs_RemV-marker; 41467_2024_45213_MOESM10_ESM.xlsx-Figure_4I-marker
Genes (74): TCF7 FCER1G LGALS9 IL23R CCL5 BTG1 CD48 CTSD GNAI2 TGFBI LYN TNFRSF25 LTB BAX LAT IL32 GAPDH CD69 JUN CD74 CXCL8 FOSB IFITM2 DUSP2 LCK S100A12 CD37 CD27 LGALS1 IL7R ANXA5 KLRB1 CASP5 CD44 SELPLG BCL11B PASK TNF ARL4C VSIR PIK3IP1 FCN1 EGR1 CD63 FYN CXCR4 CD4 DUSP1 CD3D RUNX3 CD5 IL1B FYB1 RGS1 STAT6 NCOR2 NAMPT ITGB2 CD2 JUNB ZAP70 CD14 S100A9 SELL LEF1 BIN2 CD52 ITGA4 CCR7 ADA CD3E S100A10 CD6 PTPRC

Column: 41467_2024_45213_MOESM6_ESM.xlsx-CD4_M_RemV_vs_RemB-marker
Genes (62): CD6 JUN CD69 BIN2 ADA RIPOR2 TCF7 ITGA4 CD52 CD3E CD27 CCL5 ARL4C DUSP2 CD4 PASK LCK IL7R CD44 FYB1 SELPLG FYN DUSP1 CD37 KLRB1 ZAP70 LGALS1 SELL BCL11B BTG1 CD5 CD48 BAX CASP5 IL23R GNAI2 STAT6 CD3D EGR1 LEF1 LTB GAPDH RPN2 CCR7 IL32 CD2 CXCR4 LAT VSIR CD74 ITGB2 ANXA5 TNF PTPRC S100A10 JUNB RGS1 FOSB NCOR2 PIK3IP1 RUNX3 TNFRSF25

Column: 41467_2024_45213_MOESM6_ESM.xlsx-CD4_N_FlareB_vs_RemB-marker
Genes (132): FTH1 STAT4 IFNGR1 VSIR PRF1 CXCR4 DOCK8 TRAT1 JUN CD3E LAP3 PASK BIRC3 FYN STAT6 STAT5A CTLA4 GNLY ITGB2 CX3CR1 GZMA CD300A CD3G CD52 LGALS9 CST7 BIN2 FOXO1 GIMAP2 GAPDH IL4R IL7R PIK3IP1 PDIA4 IL32 CD63 IFITM2 RUNX3 RPN2 CCL4 LAMP1 GIMAP5 PDIA6 APOBEC3G JUNB CBLB BAX ZAP70 LEF1 CXCR3 CD7 CD27 CD37 CD2 RIPOR2 PRDM1 LCK CTSD ITGAE LTB CTSW DUSP2 CD3D STAT3 CD5 CD69 VPS28 MYD88 FYB1 BCL2 FOSB RORA CD74 MYO18A ARL4C GZMH XBP1 ICOS IFITM3 CD28 CD48 GNAI2 CCR7 CD4 EGR1 NCOR2 LIPA CD247 TNFSF8 PTPRC CCND2 RGS1 CD44 PCNA TRIB2 IL2RB TCF7 S100A9 NKG7 GZMK CASP5 S100A10 TBX21 ITGAM IFNG FAS ANXA5 ATF6B KLRB1 LGALS3 TNFRSF25 APOBEC3C IKZF1 ADA DUSP1 MYC BTG1 BCL11B LGALS1 IL23R CD6 TNFSF10 CNOT2 SELL CCL5 GZMB TNF IGBP1 ITGA4 LAT SELPLG KLRG1

Column: 41467_2024_45213_MOESM6_ESM.xlsx-CD4_N_FlareV_vs_FlareB-marker
Genes (129): CTLA4 KLRG1 CD2 ICOS IL23R VPS28 NCOR2 RGS1 CX3CR1 LGALS1 CD300A IFITM2 CD3G CD69 JUNB CASP5 PIK3IP1 PRF1 ITGAE ATF6B CTSD LAMP1 IFNG CD28 GZMH LEF1 TNFSF8 IL7R CNOT2 BAX TNFSF10 LTB CD3E FAS ANXA5 TRAT1 LIPA GZMK MYD88 CCL5 CD247 APOBEC3C CD4 ITGA4 APOBEC3G BIN2 BCL11B XBP1 GZMB ARL4C ZAP70 ITGB2 BIRC3 CBLB CD48 FOSB STAT6 IL2RB VSIR TBX21 CD37 NKG7 S100A10 CST7 IL32 CD63 CD5 RUNX3 PDIA4 CD6 CCL4 CD74 RIPOR2 LCK CCND2 CXCR3 GNLY S100A9 KLRB1 IKZF1 ADA LGALS9 PDIA6 EGR1 FYN FYB1 IL4R TNF GZMA BTG1 PCNA DOCK8 RPN2 LGALS3 IGBP1 PTPRC CD7 IFITM3 LAP3 ITGAM FTH1 STAT3 CD44 GAPDH CD3D TCF7 CXCR4 GIMAP2 GNAI2 CCR7 PASK CD27 MYC CTSW DUSP1 GIMAP5 JUN LAT RORA TRIB2 PRDM1 CD52 TNFRSF25 MYO18A DUSP2 STAT5A SELPLG STAT4 SELL

Column: 41467_2024_45213_MOESM6_ESM.xlsx-CD4_N_FlareV_vs_RemV-marker
Genes (124): CASP5 ICOS APOBEC3C NCOR2 CD44 SELPLG CD5 LTB IL4R APOBEC3G CD28 PRF1 XBP1 PASK CD48 CD74 ZAP70 STAT4 ARL4C CTLA4 MYO18A LIPA PTPRC CD3E ANXA5 CD69 GNLY TRIB2 CD6 VSIR CCL5 GIMAP5 TNFSF8 CD3G LAP3 STAT3 IL7R FYN TBX21 GZMK EGR1 CCND2 IFNG FAS IKZF1 CD52 CD79B MYD88 TNFRSF25 GIMAP2 DUSP2 KLRB1 RUNX3 PDIA6 PIK3IP1 PCNA CCL4 TRAT1 CXCR4 ADA DOCK8 CD3D LEF1 FYB1 VPS28 CD4 CD27 BTG1 SELL ATF6B LGALS9 IFITM2 LCK CXCR3 DUSP1 TNF TCF7 PRDM1 STAT1 ITGA4 JUN GAPDH CBLB CTSW IL23R RIPOR2 CNOT2 ITGAE TNFSF10 GZMA IFITM3 LAMP1 GNAI2 JUNB CD247 S100A10 CD7 RGS1 LGALS3 IL32 RPN2 CD2 PDIA4 STAT6 LAT CD63 FOSB NKG7 STAT5A CD37 GZMB BCL11B GZMH CCR7 IL2RB LGALS1 IGBP1 MYC ITGB2 CST7 BAX CTSD BIN2 CD300A

Column: 41467_2024_45213_MOESM6_ESM.xlsx-CD4_N_RemV_vs_RemB-marker
Genes (124): BIRC3 CD52 TNFSF10 CD2 IGBP1 CD300A CXCR3 CD6 IL32 PDIA4 PDIA6 ITGAE ATF6B PCNA IFNGR1 CXCR4 CD69 MYD88 LEF1 MYO18A CD3G CASP5 EGR1 RGS1 STAT1 SELPLG FOXO1 CTSW GZMA CCR7 JUN VPS28 CD3E STAT6 CTLA4 GNAI2 NCOR2 PTPRC KLRG1 IL4R CD74 RUNX3 GAPDH CCND2 IL2RB CD7 GIMAP5 GIMAP2 JUNB GNLY TNFSF8 CD27 RPN2 APOBEC3C CD3D CD247 PASK CD63 BCL2 BTG1 LGALS1 TCF7 ITGB2 CBLB FYN LCK LGALS3 IKZF1 CD79B ZAP70 CD28 PIK3IP1 CD48 LTB TRAT1 LAMP1 LAP3 RIPOR2 PRF1 DUSP2 ITGA4 DUSP1 FOSB XBP1 BIN2 CD44 ADA CCL5 LGALS9 APOBEC3G LIPA GZMK CD5 VSIR TNF CD37 KLRB1 NKG7 CST7 TNFRSF25 IL7R STAT4 TRIB2 FYB1 STAT5A ICOS IFITM2 ANXA5 CTSD STAT3 MYC IL23R SELL FTH1 LAT S100A10 IFITM3 DOCK8 GZMH PRDM1 ARL4C BCL11B CD4 BAX

Column: 41467_2024_45213_MOESM6_ESM.xlsx-CD4_O_FlareB_vs_RemB-marker
Genes (133): TCF7 STAT6 FAS VSIR PIK3IP1 CD52 GNLY S100A10 PDIA6 TNF CD44 CCL5 GIMAP2 MYC IL4R NKG7 IL12RB1 DUSP1 LTB TBX21 TNFSF8 SELL DUSP2 RIPOR2 CCND2 RPN2 CD3E CD7 CTSW CCR7 IL23R STAT4 DUSP4 TNFRSF25 STAT3 BTG1 LCK LAT JUN IFITM3 ITGB2 STAT5A VPS28 FOXP3 LGALS9 XBP1 JUNB IL32 CD3G GZMH BIN2 BAX KLRB1 PCNA CD79B GZMA CNOT2 CD3D CD74 BCL11B FOXP1 PASK CXCR4 BCL2 KLRG1 CD247 IGBP1 PTPRC RGS1 ELMO2 CD48 CST7 FOSB TRIB2 CD27 TRAT1 MYD88 PDIA4 CD2 ARL4C KDELR1 LEF1 CXCR3 IKZF1 ADA CD5 IFITM2 PRDM1 APOBEC3G GZMK CD37 ZAP70 LAP3 PRF1 CD69 GIMAP5 STAT1 APOBEC3C SELPLG GNAI2 CASP5 IL2RB CD6 CD28 NCOR2 RORA ICOS ANXA5 FYN LAMP1 RUNX3 TNFSF10 ATF6B IFNG DPP4 LGALS1 IL7R CTSD CD63 LIPA LGALS3 FTH1 EGR1 FYB1 DOCK8 CD4 CD300A CTLA4 CBLB BIRC3 ITGA4 GAPDH MYO18A

Column: 41467_2024_45213_MOESM6_ESM.xlsx-CD4_O_FlareV_vs_FlareB-marker
Genes (141): PDIA4 DOCK8 FOXO1 IGBP1 LGALS3 PIK3IP1 CD48 ITGA4 TNFRSF25 NKG7 CD27 NINJ2 CASP5 KLRB1 EGR1 STAT6 IL2RB GZMH FYN TRAT1 FOXP1 CTSW STAT3 CCND2 PASK TBX21 GZMK ZAP70 IL12RB1 IKZF1 STAT5A LGALS1 NCR3 RPN2 CD69 RORA DUSP1 ICOS RUNX3 ITGB2 ELMO2 CD247 PCNA PRF1 IL7R GAPDH FYB1 GNLY BIN2 S100A10 GZMA CD3E LEF1 CCL4 CBLB IFITM3 CD5 CTSD CD7 STAT1 FTH1 NCOR2 CCL5 BCL2 CXCR4 APOBEC3C IFITM2 MYO18A CD63 CD2 KDELR1 FAS FOXP3 JUNB FOSB CD4 XBP1 TIGIT JUN IKZF2 BIRC3 LCK MYD88 CD28 STAT4 APOBEC3G LTB CTLA4 CD52 IL32 PRDM1 RGS1 SELPLG CXCR3 TNFSF10 CD74 CD3D DPP4 GIMAP5 RIPOR2 BAX CD300A ATF6B TNFSF8 SELL BTG1 GZMB LGALS9 GNAI2 KLRG1 VSIR LAP3 DUSP4 LIPA LAT VPS28 LAMP1 CD44 PTPRC TNF IFNG IL23R IL4R DUSP2 CD37 ARL4C BCL11B CCR2 CCR7 CD3G TCF7 ANXA5 CST7 CD6 PDIA6 CNOT2 MYC ADA CD79B TRIB2 GIMAP2

Column: 41467_2024_45213_MOESM6_ESM.xlsx-CD4_O_FlareV_vs_RemV-marker
Genes (142): CD69 LAT GNAI2 FOSB PRDM1 CX3CR1 SELL PTPRC LAMP1 XBP1 ANXA5 TNFSF10 TNFRSF4 CD37 ITGA4 FOXP3 TNFSF8 IL23R JUN CD4 CD44 CD6 CD27 NKG7 IL2RB BIRC3 LTB CASP5 ATF6B BTG1 IFITM2 CD3E DOCK8 STAT5A CD2 GIMAP2 TBX21 CD3D BIN2 CD300A CTLA4 ADA GZMB LCK PDIA4 CTSW STAT1 LEF1 BCL2 PIK3IP1 FAS CD7 NCOR2 FTH1 KDELR1 FYB1 SELPLG CXCR4 IL4R TRIB2 STAT6 CD247 RIPOR2 ARL4C ITGB2 CBLB GZMA ELMO2 IL7R KLRG1 GZMH IL12RB1 LAP3 CD52 MYO18A APOBEC3G BAX TRAT1 ICOS S100A10 PASK APOBEC3C GAPDH PCNA IKZF2 FYN CD48 KLRB1 CCND2 CD79B MYC CD63 JUNB DUSP4 NCR3 TCF7 IFNG IL32 BCL11B CCL4 CCL5 PDIA6 GZMK TNF GNLY MYD88 STAT3 TIGIT RORA CST7 CCR2 FOXO1 CCR7 CD5 IFITM3 CXCR3 EGR1 TNFRSF25 DUSP1 GIMAP5 STAT4 ITGAE VPS28 CTSD LGALS3 RGS1 LGALS9 DUSP2 CD3G RUNX3 IGBP1 CD28 NINJ2 CD74 LGALS1 ZAP70 PRF1 VSIR RPN2 IKZF1 LIPA DPP4
